Paper: PMC4847138
Source: Rummagene, which extracts columns of genes from supplementary tables. Genes are given as human symbols even where the study used another organism, and not in the table's order.

Column: v1.xml-Table_4-Unnamed_0
Genes (5): LIME1 SDC1 IRF8 SIT1 PRDM1
